Paper: PMC12465476
Source: Rummagene, which extracts columns of genes from supplementary tables. Genes are given as human symbols even where the study used another organism, and not in the table's order.

Column: 40364_2025_834_MOESM3_ESM.docx-0-Biomarkers_name; 40364_2025_834_MOESM3_ESM.docx-4-Biomarkers
Genes (6): ARID3A ACSL5 RHBDF2 PAX2 CTDP1 GATA2
